Gene lists read by software from the paper's tables and supplementary files (Rummagene). Names were converted to human gene symbols, whatever the organism studied; row order is not kept.

Genes (14): ANGPTL4, ASS1, CD36, FABP1, FABP2, FABP4, FAM180A, FASN, GAPDH, GBX1, GPX1, SLC10A1, THBS4, TRPC3
Column: mmc1.docx-2-Gene_name

Genes (26): ADH6, ANGPTL4, ASS1, C3AR1, CISH, CYP11A1, CYP26A1, DUSP5, ELOVL2, ELOVL5, ELOVL7, GPX1, HACD2, HACD4, HMOX1, HSD17B12, MAPKAPK3, MIOX, NR5A2, PPARG, PPT1, QPRT, SLC6A6, SOCS1, SOCS3, VNN1
Column: mmc1.docx-4-gene_name

Paper: PMC13744276
